Paper: PMC8867543
Gene lists read by software from the paper's tables and supplementary files (Rummagene). Names were converted to human gene symbols, whatever the organism studied; row order is not kept.

Column: ao1c06890.nxml--abbreviation
Caption: processes, including cell cycle progression and its dysregulation, leading to various types of malignancies (**Table.2**)  Roles of Cul5 Substrates in Various Cellular Signaling MechanismsSOCS(10)WSB1BZLF1ASB4SPSB3
Genes (13): ASB2, ASB3, ASB4, ASB6, ASB7, ASB8, SOCS1, SOCS2, SOCS3, SOCS4, SOCS5, SOCS6, WSB1

Column: ao1c06890.nxml--substrate_of_Cul5
Genes (6): CDH1, GHR, IRS4, SNAI1, TRAF6, VHL
